Source: Rummagene, which extracts columns of genes from supplementary tables. Genes are given as human symbols even where the study used another organism, and not in the table's order.

Genes (5): BRCA2, PIK3CA, KRAS, EGFR, ALK
Column: cancers-16-03415.nxml-Table_3-Genes

Paper: PMC11475161
